Paper: PMC6394853
Source: Rummagene, which extracts columns of genes from supplementary tables. Genes are given as human symbols even where the study used another organism, and not in the table's order.

Column: v1.xml-Table_2-Gene_ID
Genes (396): CTC1, TM9SF4, SART1, LMNTD1, ZMYM2, LRRN1, PCDHGB1, UGT3A1, SOX15, ZIM3, GALT, ABCA9, FRMD4A, TEX264, SRSF6, HPSE2, LGALS14, OLFML1, RIN3, RSPH3, CGN, WDR97, PDS5A, LPL, PAPSS2, MRPL50, RNPEP, NT5DC3, NR3C2, ADRA1A, GREB1L, SLC25A35, TBC1D1, ZSCAN4, MYO1F, COTL1, AGO4, SMC3, ECPAS, KLF3, TRPV4, GIGYF2, AQP12B, PHIP, P2RY2, CTIF, CPA1, SEC31A, SP140, AVEN, SLC39A2, SP100, PARP16, MORF4L1, NR5A1, PPP2R3C, KLRC2, CRP, LY86, AGO1, PFKM, WDR47, ATN1, OTUD7A, MORC1, ATP10B, AFG1L, GDE1, MTMR14, MSH3, ISG20L2, OPN1SW, AKAP13, SEC24A, SLC4A5, PCBD2, ADGRF5, ATG2B, ADGRL4, SHOC2, KCNK4, SMTNL1, EME2, AASDH, PAFAH2, KLHL27, MLXIPL, SERPINB8, TRUB2, RNF111, KIFBP, MIER3, ZNF22, TFDP1, PTPRM, PLD1, CYP17A1, RELL2, ZNF618, KLHDC7A, RBMXL2, CYP3A5, ZNF326, STX1A, HSD11B1L, LDHC, CENPB, CRISP3, CTTNBP2NL, AP1M1, RAD1, GZMA, NTN5, FHIT, ZFP41, CYP11B2, TERF2, BICD2, DAP, AOX1, NXN, RASGRP3, DUSP15, ZNF469, SNX9, IGLON5, VAPA, SF3B3, CD200, MTHFR, TGS1, GBP2, DIPK1C, OR5B2, SLC29A2, SCPEP1, APLNR, SERPINE1, AMN1, MMP9, TCP10L, DAPK2, PIAS2, IL12RB1, RGS1, TNPO2, NCAPD3, FBXO15, PHF21B, ZNF544, HSPA4, C6orf52, OR52R1, CYB5D1, SORT1, JMJD7-PLA2G4B, PSTK, ZFHX4, CLN6, AKAP12, POLR1B, HAPLN3, TNFRSF10D, STRA8, INTU, SMURF1, TRPC7, ACP4, ANKRD6, CYB561D2, EDDM3B, DPY19L4, VPS13A, SGCE, CNN1, CD247, SCGB2A1, FAM216A, SCG2, MUC17, PCDHA4, ZNF804A, APOBR, SETD1B, NRSN1, TNFRSF6B, PLCG1, SNTN, CPXM1, ARL6IP5, KCNIP4, DIPK1B, TIMP3, ZNF678, TAS2R1, LMBRD2, NRBP1, ZNF639, FAM161B, MAP2K6, SELPLG, NUP155, FARP1, ZNF763, PIWIL1, TKTL2, SPTBN5, RRP1B, PITPNM1, VARS1, DHRS7B, TMEM53, PCDHGA12, CPSF1, TNFAIP6, CNTN1, ATG101, DEFB135, RBP3, GIMAP8, NRBP2, TRAPPC11, MRPL39, RTN4, CXCL6, ASPM, COL20A1, KATNIP, C21orf91, CALN1, HTRA4, NSRP1, CDC37L1, ULK1, RRP7A, OR6C1, ADAMTS8, SCEL, CPB1, SLC16A5, NUFIP1, DNMT3B, KCNJ2, SH2D4A, DPH2, PSKH1, WNT2, IL17RA, MAP2K5, PTHLH, ADAT1, PNKP, DMGDH, CNKSR1, IFRD2, SGO2, CEP63, CC2D1A, ZNF506, HECTD3, CHST5, CHRM3, ZBTB35, ZDHHC19, TMEM131, PEX5, MICU3, C9orf78, DOC2A, ERGIC1, HHLA2, H2AC8, FAM193A, CCDC86, RBM33, NFXL1, OR4C6, CBARP, MYO1E, LHX9, SLC30A1, SLC6A13, BTNL9, KDM4E, TRIM46, MEGF9, SEZ6, SLC17A3, LTB4R, ABCA3, RNF121, FRMD4B, PROM2, NCOA2, SLC22A25, ELN, MSL1, SREK1, S1PR4, ANKK1, PANX3, HELQ, NLRP11, TMEM143, HBP1, AADACL2, ISM2, ARF3, ABHD11, GLYR1, FANCC, OR5AC2, DAXX, KDM6B, ARHGEF16, NEGR1, KCNH5, TSSC4, TCL1B, ETV4, AKAP9, CRISPLD1, ANKS3, TAX1BP1, CNP, TRMT6, YTHDC2, PPP1R12A, TBK1, SUZ12, MNMIP1, ROPN1L, STOX2, TECR, HOXD1, PHF19, THSD4, LTA4H, PRR14L, NUP85, FN1, CDKL2, CACNB3, CCT3, ZNF561, CEP295, HASPIN, GAMT, TRIM58, PIGG, VPS8, RRP36, TP53I13, OR4E2, MIGA1, PYCR1, CASP1, MFSD2A, HSP90AA1, KRTAP10-12, GDPGP1, ABHD10, ADAMTS6, TTC29, HES3, STRBP, LRP1, PXDNL, MYD88, NYNRIN, RAB40B, AP4B1, TDRKH, HIC2, ENTPD5, C11orf24, CHIT1, MPP7, ALOX15, ADAMTS14, C1orf94, MFSD1, ZNF785, SLC17A1, RAPGEFL1, GCOM1, SDK2, CEP162, ME1, NRIP1, LURAP1L, RORC, MOV10L1, NOMO2, NOP16, ABR

Column: v1.xml-Table_3-Gene_ID; v1.xml-Table_4-Gene_ID
Genes (17): TNFRSF10D, COL20A1, BICD2, LRP1, ULK1, GBP2, ZNF506, LHX9, PDS5A, ARHGEF16, KDM4E, CTIF, CHRM3, NR3C2, CYB5D1, OR4C6, IFRD2

Column: v1.xml-Table_5-GeneID
Genes (9): NR3C2, DMGDH, KDM6B, ABR, PTPRM, CNKSR1, ABCA2, LHX9, ERGIC1

Column: v1.xml-Table_6-Pathway
Genes (6): OPN1SW, MAP2K6, CYP17A1, IL17RA, RORC, PLCG1

Column: v1.xml-Table_6-GeneSymbol
Genes (6): CXCL6, CYP11B2, MAP2K5, CBLIF, GAMT, PAPSS2
